Paper: PMC13812518
Source: Rummagene, which extracts columns of genes from supplementary tables. Genes are given as human symbols even where the study used another organism, and not in the table's order.

Column: ALZ-22-e72000-s002.docx-1-Target
Genes (33): AURKA, CDK2, GSK3B, PSMA2, PSMA3, PSMA4, PSMA5, PSMA6, PSMA7, PSMB1, PSMB4, PSMB5, PSMB6, PSMB7, PSMB8, PSMB9, PSMC1, PSMC2, PSMC3, PSMC4, PSMC5, PSMC6, PSMD1, PSMD11, PSMD12, PSMD13, PSMD14, PSMD2, PSMD3, PSMD4, PSMD6, PSMD7, PSMD8

Column: ALZ-22-e72000-s002.docx-1-Target_1
Genes (33): ACHE, ADRM1, AR, BCL2, BRAF, CDK1, CHEK1, CHRNA4, CHRNB4, COMT, CYP19A1, DRD1, DRD2, EGFR, GRM5, HDAC2, HDAC6, IDO1, IGF1R, MAOA, MCL1, PARP1, PPARG, PSMA1, PSMB11, PSMB2, PSMB3, PTGS2, SEM1, SRC, TLR9, TYMS, XRCC6

Column: ALZ-22-e72000-s002.docx-1-Target_2
Genes (33): ADRA2A, BCHE, CA1, CA2, CA4, CCR2, CDC7, CHRM1, CHRM3, CHRM5, CHRNA3, CHRNA7, CHUK, CXCR2, CYP17A1, DAO, DBH, DRD4, F2, FGFR1, FYN, HDAC4, HPRT1, HSD11B1, HSD17B3, IKBKB, PLK4, PNP, SLC6A2, SRD5A1, SRD5A2, TYR, XDH

Column: ALZ-22-e72000-s002.docx-1-Target_3
Genes (33): ALOX15, ALOX5, ALPL, C3, CA3, CA5A, CA6, CHRNA1, COL18A1, CPSF3, DUSP3, FADS1, FBP1, FDXR, HDAC8, HLA-E, HTR2B, KCNMA1, METAP2, MIF, MUTYH, NISCH, NQO2, PAK1, PDE4B, PEPD, PLK2, PTPN22, REV1, RNASEH1, TCN2, TDO2, TYMP

Column: ALZ-22-e72000-s002.docx-3-Key_genes
Genes (5): ADRM1, AURKA, BCL2, CDK2, GSK3B
